Paper: PMC12035844
Source: Rummagene, which extracts columns of genes from supplementary tables. Genes are given as human symbols even where the study used another organism, and not in the table's order.

Column: ijmsv22p2031.nxml-Table_1-Gene_Symbol
Genes (5): ERCC3 ERCC4 GAPDH XPA XPC
